Paper: PMC8603108
Source: Rummagene, which extracts columns of genes from supplementary tables. Genes are given as human symbols even where the study used another organism, and not in the table's order.

Column: fimmu-12-768734.nxml--miRNA
Genes (12): AQP2, COL10A1, COL1A1, DNMT3A, IL10, NEDD4, ORM1, SCNN1A, SLC12A1, SLC12A2, TIAM1, YWHAZ
